Paper: PMC10755858
Gene lists read by software from the paper's tables and supplementary files (Rummagene). Names were converted to human gene symbols, whatever the organism studied; row order is not kept.

Column: Table_1.docx-0-Cytokines
Caption: Click here for additional data file
Genes (8): MIF, IL9, KITLG, IL18, IL4, LIF, CXCL12, IL2RA
